Gene lists read by software from the paper's tables and supplementary files (Rummagene). Names were converted to human gene symbols, whatever the organism studied; row order is not kept.

Genes (5): ACP5 IBSP LPL MMP9 PI15
Column: bonejointres-07-601.nxml--Gene_symbol
Caption: of significantly regulated genes with the highest score according to IPA is shown in **Table IV**  Top analysis-ready molecules predicted by Ingenuity Pathway Analysis (IPA)DownregulatedMMP9PI15LPLTHSB4ACP5UpregulatedSLc13A5IBSP

Paper: PMC6269594
